Paper: PMC9290293
Source: Rummagene, which extracts columns of genes from supplementary tables. Genes are given as human symbols even where the study used another organism, and not in the table's order.

Column: 12882_2022_Article_2876.nxml--Gene
Caption: The top 5 genes interacting directly with HAVCR**1**  HAVCR1 and its neighboring genesHAVCR1CCL2LCN2CLUTIMP1IL18C3AR1B2MCASP3SPP1HPGDS
Genes (11): IL18, HPGDS, LCN2, HAVCR1, CCL2, CASP3, B2M, CLU, C3AR1, TIMP1, SPP1
